Paper: PMC13753672 (part 52 of 61)
Source: Rummagene, which extracts columns of genes from supplementary tables. Genes are given as human symbols even where the study used another organism, and not in the table's order.

Column: PTR-40-6154-s001.xlsx-Sheet1-Unnamed_174
Genes (1031): LIX1, CPM, SEMA7A, CYSTM1, SIRAL1, MICU1, THEM6, ALDH3A1, RHEBL1, HSPA1B, TMA16, PARVB, MMP10, GRK1, SLC1A4, CIB1, ACOD1, NIP7, MFSD11, ADGRA1, ETHE1, REEP6, BDKRB2, NCBP1, RIBC1, TSR1, PCGF6, ATIC, DBR1, TDRP, TBL3, MDM2, HAVCR2, PLB1, AMPD1, SPTBN4, HPDL, MPZL3, ZBTB21, HTATIP2, IFRD1, CD274, CDH23, TOM1, GAREM2, PSMD12, PTGS2, MREG, PDSS2, SMYD4, RRN3, NLN, NUP50, TACO1, RND2, PLK3, DDX21, PHLDA1, KANSL2, CTDP1, OSTM1, SLC11A1, PSMD7, SLC25A44, ARIH2, BCCIP, TTN, TAF7, SRPX2, ABHD6, SLC7A11, PLA2G4A, PDE1B, PSMA3, IL1A, GRHL1, ATG9B, LIF, FNIP2, VPS37B, PAK1IP1, DUSP9, CTSK, FBXO2, KNOP1, MLKL, WHAMM, ADAT2, CMTR2, CADM4, ABT1, TCIM, PNPLA2, JTB, ZFAND2A, GPR137B, DUSP1, NXT1, HSDL1, PLEKHF2, PGAM2, RRP9, PNO1, TBCB, TRMT6, PSMB6, SDAD1, NAGLU, RBM15, ADI1, PTPRJ, CYB5R1, MYLK2, FITM2, PSMC2, KRT76, TIMM29, TLCD2, PUS1, OIT3, RPUSD3, TUBA4A, GRAMD2B, KRT16, CLCN5, AMDHD2, TAGAP, CCDC124, GZMM, NEDD4L, AMHR2, WDR73, GPLD1, MAFK, PRRG4, MMEL1, PGD, ABCC2, PSMC5, MRPS6, NIM1K, EID3, GPN2, SPAG4, NR1D1, GASK1B, VMA12, PADI2, MEP1A, CTNS, GSTA5, CDK2AP2, TNFRSF21, SLC25A38, GNS, CCNJ, KLHL41, LPO, MOCOS, CCNF, BRI3, AFG3L2, ADRM1, TGIF1, RCC1L, MAK16, MCM2, UAP1L1, NPLOC4, ICA1, USP39, ZPR1, TXNRD1, GTPBP4, GTF2H4, SLCO4A1, MFSD1, DGAT2, SLC22A4, VWCE, TRMT61A, NQO1, TEX2, IDE, EMILIN2, ODC1, HEXA, ZXDA, LGR6, PRMT7, ATP6V1A, GSTA2, BHLHE40, CLPP, PSMD4, SHMT1, BYSL, SNX8, HMOX1, SPRING1, HMGA2, MOAP1, NOP56, TIMM13, SLC25A26, STMN4, TECPR1, OGG1, DNAJA4, GTF2E1, LONRF1, MAFF, TMEM179, ENTPD5, UTP23, GCLC, FLVCR1, CELSR1, SQOR, POLR3E, IGSF9B, CATSPERD, CNPPD1, ITPA, TRIM29, ZNF394, TRMO, ALAS1, MYH11, SPIRE1, AMIGO1, SLC16A6, SLC26A6, SYN1, GBE1, MAOA, SLC25A25, CSRNP2, ALDH8A1, TIPARP, HGH1, HSPA14, SOAT2, GSS, PDLIM1, SORD, SNX11, PKDCC, IER3, PPCS, GCH1, SDHAF1, NPC1, ZFYVE26, GHITM, CBR3, CCDC86, NUBP2, PDCD2, SLC2A1, ALG3, WDR93, TIGAR, HSPA1A, CERS3, HK2, CSF1R, LYSET, PEX11A, SLC1A2, POLR1E, B3GNT2, SEMA4D, SAP30, OGDHL, CYP1A1, PARVG, RRS1, TAF6L, ASGR1, ZDHHC18, UTP4, MCRIP2, GPRC5A, PDE12, DRC9, HYOU1, KRT8, SLC25A37, BPNT1, HMGXB3, EAF1, WFS1, RPP38, EIF6, TECTA, PSMA5, ATAD3A, LEPROTL1, CDPF1, TXNDC2, PTPN22, AAR2, MMP13, CYB5A, SGMS2, PLA2G12A, PEX16, OTUD3, SUMF1, CMSS1, DCUN1D5, ALOXE3, VGF, KTI12, MUS81, COA7, UVRAG, PTGR1, NFKBIB, SGPL1, SAT1, ACOX2, ACKR2, UBTD1, ERN1, KCTD19, KLF5, LRPPRC, DYRK3, USP31, CCDC137, ORAI1, KCMF1, SERAC1, CD63, TRMT61B, ATP8A2, NEU1, SLC19A2, GALNT11, GLMP, GCLM, IFIT1, ADSS1, PRTG, MAFG, GSTM1, MRPS18B, ARHGAP22, EPS8, SGSM3, UBB, TRUB2, ZSWIM7, ANKRD33B, TRIB3, PLET1, FGF21, SLC20A2, CFAP161, LGALS8, MOSPD1, SLC48A1, ATP13A4, GABARAPL2, PSMD1, COQ10B, MUL1, LETM1, PLIN2, SINHCAF, MCTS2, CTSB, CIAPIN1, SLC39A11, CHD7, DLGAP1, SLC22A23, CAT, SERPINI1, COMMD6, LAPTM4B, MANBA, CITED1, RRAGC, RAE1, COLEC11, TAF4B, ALG1, BTNL9, ZBED5, DUSP3, PANX1, VAC14, DPP7, SAXO4, CHAC1, KRT6A, CLN8, ZMYND19, ERBB3, NGDN, CALR3, NDUFAF6, HBEGF, PPARGC1B, CLP1, OASL, ARHGEF4, ITPRIPL2, FRAT2, TBKBP1, HGSNAT, GNL3, TEX14, ALS2CL, ESD, S100A3, STRBP, GSTP1, FOS, PMM1, BNIP5, LRRC14B, PHOSPHO2, TATDN2, LEMD2, DNMT3L, TRMT10C, BID, PDZK1, CHPF2, ZFAND5, TMEM154, RASGEF1B, PIP4K2A, TNFRSF12A, PTPRN, RXYLT1, EEF1AKMT4, GSTO1, MMD, HSPA4L, WDR12, CPT1A, BLOC1S4, NOCT, NOP16, TXNL4A, CD300A, HMGCS2, CD68, UBC, RNF183, GPC1, LARP1B, PIK3R5, HSPE1, TMEM38B, SLC11A2, CCT7, METTL13, GRWD1, DEPDC7, AFG2B, PTGES3, SQSTM1, TMEM192, ERO1B, ARL8B, RBM19, PSMD11, MRTO4, PSMD14, PHF5A, SACK1H, CCT3, PHOSPHO1, RTN4IP1, NSUN2, ABL2, ZBTB2, DPH2, SGF29, OLR1, ENDOG, WFDC3, MFAP3L, ATP6V1C1, GEMIN6, RAB33A, CXCL10, GPR63, CNBD2, FSD1, BOLA1, SMIM26, PSMD2, CCDC116, DUSP16, PACC1, CFAP300, SDCBP2, WIPI2, SCO2, CDCP1, PSMD6, SLC35B1, SORCS2, CRCP, MIEF2, KCNJ14, INSL6, OSGIN1, NOP2, DHX37, TRNP1, COMTD1, LAMP1, HKDC1, PPP1R15A, ATP6V0B, PSMB3, TARBP1, UFSP1, MSMP, PGRMC1, DUSP2, GGA2, GSR, PRDX1, AIG1, SLC12A9, INSYN1, FXR2, RBM38, DNAH10, GNPDA1, DOCK9, NOLC1, NRXN2, POGK, NUDT6, CLCN7, DOHH, GBA1, ERC2, FAM50A, MAP2K2, FYB1, FOSB, EEF1A2, ABTB2, PTP4A1, LRRFIP2, IL20RB, SAC3D1, PCNX4, ZNRD2, CCRL2, DDX18, AFG2A, GRTP1, TSPAN5, MTRR, TEX10, EIF3D, DHPS, IFI30, ACOT2, ADPRM, MSANTD3, GLA, RDH13, NAV3, PSMA1, NLRP3, ARMCX6, EIF1AD, TSHZ1, BLOC1S2, IFIT2, SPNS1, GDPD1, ITGB7, MIEN1, PSMB7, ABCF2, LRRC24, DCTD, DUSP4, URB1, CDC34, POLR2G, YPEL5, PINX1, COPRS, MRPL45, PCSK4, NHP2, PLIN4, GARIN1A, TDRD6, SLC35E4, TBC1D2, HVCN1, TMEFF1, NAGPA, PSMB4, SRFBP1, PPA1, GET3, DNASE2, FASTKD3, NLRC3, ATG14, RPP14, YARS2, MRPL16, ZC3H10, PSMG3, ANKMY1, DNAJB1, ANGPTL6, HOOK2, RPP40, DDX31, XDH, BLVRB, PSMA2, FEN1, SNIP1, WDR75, PROCR, CSRNP1, FUCA2, SLC6A9, ATG101, IRS2, PRKRIP1, PSMD5, CSTB, MED8, FAM171B, FOXRED1, SLC16A10, NECTIN1, SLC38A7, MON1A, ITGA7, YRDC, PELO, SH3BP2, PIP5KL1, HYAL1, RIOK2, UBAP1, GADD45A, GDAP1L1, SLC66A1, GRPEL1, NOC3L, CLN5, CNGA3, SLC35E3, MTLN, TENT5C, SPG21, OLFM1, ABHD3, ETV5, GML, SCML4, RECQL4, GSTA3, HMGA1, SNRPA1, METTL22, SLC15A4, ANKRD9, MED17, EXOSC5, PIM1, PIGW, PRR7, HSP90AA1, BTG3, ZBTB39, ABITRAM, NRCAM, SURF6, VWF, GFER, CBR1, LRRC8D, CNDP2, KLF11, SERPINA9, GPR19, TMEM150A, PRPF4, NGF, SMG5, TTC1, SMN1, CCDC87, IFRD2, ABCB6, DNAJC2, ACOT13, RPUSD2, TRIM37, SPRY4, SLC25A33, ABCC1, BEND6, CFAP74, CIPC, PDE2A, CREG1, SNTA1, TBCEL, BAMBI, NYX, LAYN, EFCAB6, MYBBP1A, SERPINF2, RPS19BP1, LAMA3, KCTD13, RND1, JAGN1, FAM220A, P2RY2, RRAGA, SLC20A1, ZSCAN18, MED10, CHD5, NAA80, CNBP, VPS18, PABPC1L, OPN3, FAM174C, CEBPB, SHTN1, MROH1, ATP6V1D, AGRP, RIOX1, ATP6V1B2, DNAJA2, RENBP, PGAM5, TTC27, TGM3, AKIRIN1, ABI3, ETS2, PRDM9, ANGPTL4, ST6GALNAC4, PPARD, OBSCN, VPS11, VAT1, SLC16A11, ESAM, PSMC1, RHOBTB2, PLEKHB2, PLXDC1, AMPD3, GRPEL2, NAA25, NOL9, MCOLN1, DNAJB9, LRRC8B, COMMD4, TALDO1, HELQ, PIP4K2C, JADE3, VASH2, GABARAPL1, UNG, SEPHS2, DDIT3, RRP15, RSAD2, AEN, TCN1, HSPH1, PLCXD2, RNMT, PRMT6, RELL2, LBHD1, ENPP2, CCDC24, ARHGAP44, GAA, FOSL1, CARD14, ORC2, KCNAB2, KDSR, CTSD, TIMM23, FTH1, CDNF, TMC8, CFAP298, COX5A, DTX4, PTPRE, NEK10, GADD45G, WDR81, PSMC4, DUSP12, SLC40A1, ARV1, ALKBH2, PRDX6, TMEM268, YJU2B, ARMC7, PUS7L, GPAT3, SMOX, FGFR1, ATF3, RNH1, THUMPD3, WDR74, GRHL2, CUTC, HEXB, GTF2F2, ARFGEF2, OSER1, TMEM202, HOMER3, SMG8, SLC16A1, ARL4C, CDKN2AIP, IFITM10, ITGB2, RAB5IF, SSTR5, SURF2, ELOVL4, B3GALNT2, ACADL, USH1C, SLC23A3, LAMC2, RPL7L1, TMEM238, CGAS, C1QBP, TEDC2, CILK1, TPGS1, VPS26A, ISG15, SLC10A3, MRPL22, TWNK, CCDC40, ATP6V1F, SLC3A2, SLC5A6, HDC, COASY, SLC30A1, CTSZ, ELFN1, SLC17A5, GSTA4, NOL10, FASTKD4, CCNO, TCF7, CEP76, STX3, ETV4, CCL5, VPS8, GPATCH3, HSD3B7, STAB1, KLHL21, TOLLIP, APOE, INIP, TYMP, MFSD6, SLC6A8, GSTO2, EIF2B3, LY96, SERPINE1, PSMA7, NKAIN1, CD300LB, ZC3H8, EXOSC1, FGFBP1, RAB20, CIART, HSPA4, NR2C2AP, ABCC4, PARL, UTP15, PITHD1, FLCN, FAM13A, BEND3, SLC25A19, LYRM1, SLC39A4, OPTN, RARS1, CRY1, ADH7, LSMEM1, UTP18, CAGE1, IL36G, GGCT, DEDD2, ATP6V0E2, VPS33A, RAMP3, ALS2, PLAUR, ABHD4, SBK1, TREML4, SLC16A5, SRXN1, ELMO1, LPIN3, PTRH1, TXNRD3, CLBA1, PARD6B, DOT1L, IL12RB1, TMEM158, TRIM36, CNTF, PSMD13, CCDC51, FASTKD2, PEPD, TAF1C, HYAL3, SNX30, METTL6, PVR, MFSD2A, ATP23, ATP6V1H, SETD6, UPP1, CHCHD4, NUFIP1, RRP12, CTSA, TBR1, QRSL1, GON7, PTTG1IP, RMP64, GIPC2, CIAO3, GTF2H1, NR1D2, RHBDD1, PTGES2, PWP2, UBE2O, CERS1, NKRF, SPRYD7, SLC61A1, HEATR1, NHLRC3, PSMB5, ACSBG1, NOP9, NEURL3, GDNF, SLC39A6, LPIN2, SMCR8, CCDC117, EXOSC4, HSPB8, MED28, FTL, GPRIN2, EPB41, PDCD2L, ZC3HC1, AHSA1, ANGEL1, BATF3, DNPH1, TCF23, CTSL, RAB43, GSTA1, TIMM10, PPAN, BRF2, ATP1A3, SLC35H1, BAX, RITA1, ERCC8, GLRX5

Column: PTR-40-6154-s001.xlsx-Sheet1-Unnamed_175
Genes (1843): MBNL2, CENPP, DOCK1, CARD10, ATP10A, TIA1, NUAK2, ACTN3, LMNB1, COL4A6, STAT1, ECE2, GJB4, SLIT3, SPATA1, LCAT, H1-0, AQP1, TNFSF13, HOXC13, GHR, LMBRD2, BAIAP2L1, CALM3, UBTD2, MAP2K6, ORM1, LRRIQ3, PSMB9, RTL5, PRICKLE3, RASL11A, LMOD1, DEPP1, PHKB, CHRD, ABHD18, MT-ATP6, CXCL12, MYADM, H3C10, STXBP3, CCDC80, FZD5, GBP3, BCL3, NMUR2, PCDHGB1, TNS2, KRT81, AFAP1L2, RCN3, IGSF6, IL1RAP, GIPR, CAPS2, SCP2, INHBA, ARHGEF25, CEACAM1, SAP25, AMOTL2, TLR7, TIMP3, FADS2, IRAG1, FST, AKNAD1, PCDHB4, CD248, CCNG2, SYT13, PGBD1, MED14, GLRX, ARHGEF17, HACD4, PXYLP1, SSBP2, MPP2, LGALSL, ACTA1, PPBP, MACF1, SAMHD1, DLX2, LURAP1L, B3GALNT1, ARNT2, ADAMTS10, SHCBP1, SLC5A9, LTBP2, KRABD3, SH3KBP1, NHSL2, MFAP5, FDFT1, TK1, KIRREL1, LSMEM2, UPK3B, GLIS3, GLDC, CCDC34, CALCRL, KCTD11, TMSB4X, IGF1, RAD54B, NFIA, ZFYVE21, UNC13B, LDHB, XPNPEP2, ANKRD37, FAT4, PLSCR4, SPEG, PLPP3, SMIM1, H2BC13, ZDHHC2, RINL, IGF2, APP, PARVA, KLHL33, SRI, CRYBG1, GALE, PBRM1, AACS, TAGLN, ETV1, EBF1, RAB36, CEP192, PLP1, MYO9A, RGS2, CPQ, ARSJ, PTCH1, COL11A1, APOD, DLGAP5, SPP1, MAP1B, TLN2, CSRP1, IP6K3, XBP1, SCD, NCAPG, PDGFRL, CAVIN2, LRRC75B, SLIT2, NUSAP1, CCL20, SERPING1, PLEKHG4, XRRA1, CAPNS2, H1-3, H2BC8, ANKRD13D, PLEKHG3, MT-ND4, LCTL, NPNT, PHF19, FHL3, CCDC62, PRR12, HJURP, CDC42EP5, PPM1H, MAP4K3, FGFR2, H2AX, ZFHX4, UNC13A, GGTA1, MATN4, SULF2, NEB, IKZF2, FBN1, NUAK1, CSGALNACT1, RAB6B, CENPF, WDR6, SMAD9, TMEM95, FSBP, PYROXD2, SLC68A1, CYFIP2, KIF20A, NAALADL1, ABCA1, HLTF, PCDHGB7, PRKAG3, RARA, SLC2A13, JARID2, CNTLN, ARHGAP5, KLK10, RNASE10, EFHC1, IL11, KIF15, FAM162A, DIAPH2, FHL2, CCDC39, PCDHB7, IL13RA2, PRSS23, PSD4, PLAG1, PCDHB14, SYNE2, TCF19, BMP1, ERG28, CKAP5, PAPPA, PARPBP, DNAAF3, DEPDC1B, PBK, DAAM2, STEAP4, ARHGAP18, AKAP9, RHOBTB3, CCL11, CDH17, TIPE1, TMEM86B, LRRCC1, SMAD6, NPR3, UBE2L6, SCAI, C3, NAPSA, RYR1, ADAMTS1, TRPV1, ANKRD1, MTMR7, ACADSB, LOX, CFB, COX20, ACTA2, PEG10, TIAM2, ATXN7L1, PHYHIPL, RUNX1T1, SEMA6A, RTL8C, TRPM6, BCORL1, PDS5B, GSAP, CNN2, TGFB1I1, ACSS2, PCDHB9, TMEM263, PARM1, ITGA6, PPL, CAPN6, TMX3, MT-ND6, TPM1, PEAR1, APOH, GBP4, TRPS1, H1-4, PIK3IP1, PILRA, ABCC3, CLDN2, CROCC2, FZD1, MSRA, ERICH3, SLC15A2, CALML4, GAS1, CLCN6, DMXL1, FBLN2, ADAMTS14, OXCT1, PDE1C, ILK, CC2D2A, CCNB1, DGKI, RASGRP3, H2BC6, DLGAP2, ANKLE1, REP15, S1PR1, TBC1D32, GPR162, SACS, ADAM19, ATP11C, DNAJC22, CACNA1A, MBD4, CDH13, CALD1, ALDH1L2, STAP2, NFAT5, FHL1, PRELID2, G2E3, PCDHB8, PCDHGA2, RUNX2, FMR1, DIAPH3, CDKN3, NOD1, EMSY, CRIP2, HOXA2, GDPD5, SDC3, UBXN2B, UNC13C, KCNRG, RGS11, H3C2, SEMA3F, ADAM12, ATP2B4, GARIN1B, CDKL5, CSPP1, GRB14, PKP2, SNX32, APLP2, CLMN, EFCAB11, GJA5, GLI3, PIF1, CCDC138, DOCK11, ARHGAP33, PANK3, CFAP43, TMEM44, HIPK4, CDHR1, AK5, EPHB6, PCDHB13, RAPGEF5, DSEL, PLEKHH2, MKI67, PCDHGA11, THBS1, SLAMF8, DRC8, LXN, SLC17A9, HNRNPH1, TROAP, TSSK4, DIRAS2, DZIP3, ELL2, ATOH8, FAM227A, NTRK3, ZNF292, PDLIM5, SERPINB8, TBXA2R, LRIF1, XKR5, ITGBL1, GLP2R, S100A1, DRAM1, WDR13, RIN2, LPIN1, PFKFB3, FXYD1, ZFX, LRRK2, CCND1, TPX2, LNX1, ATP11B, CASP4, SASS6, FUNDC1, RGS8, RASL12, ELOVL6, STARD10, BIRC5, RBP2, CYB5R3, AGBL3, PPP1R3B, GARIN5A, WRN, LIPG, DRC2, RAB40B, SLC16A4, PCM1, TG, SUGCT, LAMA4, NGLY1, PFKP, LACC1, ADAMTSL4, LRRC4C, FXYD3, SOD3, NREP, CAV2, ASPA, BMAL2, PREX2, GPR173, CDCA8, TMEM107, HOXD4, MMAB, GALNT18, PKNOX2, SPARCL1, GP1BB, ERBIN, KIF26B, LGALS1, KIF14, PCDHGA4, TRIP11, ZNF414, PORCN, FCHSD2, PITPNM3, RAB27B, SLC4A4, RHOJ, LAMA5, SLC1A3, FANCI, KRT19, ADGRD1, EEIG2, RNF144B, GCC2, NCALD, RADX, SREBF2, RIN3, PCYT2, CDKN2D, YPEL4, MIS18BP1, MANEA, RSU1, GPER1, TNC, NANOG, IL34, COL5A2, ITSN1, NDC80, RASL11B, KANSL1L, MT-ND1, MAF, KANTR, BTBD8, MVD, P2RX3, PGAP1, KRT15, TIMP1, INSIG1, MTERF2, APOBEC1, OSR1, TTK, NPY1R, P4HA3, BBX, MRGPRF, TET1, KRCC1, DUSP8, TBX6, IFT74, H3C14, PRX, CIP2A, CEP112, CYGB, ROCK1, IRS1, JAK3, CCDC17, GDPD3, SIX5, NR2F2, FGF7, TAGLN2, THY1, THSD4, TUBB2B, MYCBP, FAM111A, BORA, PAQR4, THSD7A, MRTFA, HMGN5, NOTCH3, GRK4, GALNT9, PRSS53, KALRN, LGI4, SEC23A, FOXM1, COL2A1, TSC22D3, BAHCC1, CYP46A1, ZBTB37, ITIH2, IL6ST, STX1B, UBA7, SPRY1, MOSPD2, CSRP2, SH3D19, HELLS, ABCA4, PDGFB, CDC25B, GGN, LRRC17, CDC25C, KLHDC8A, CDKN1B, MSRB3, NRBP2, MMP28, ANKRD35, RND3, ARHGEF9, SLC25A24, DZANK1, NOG, ASPM, NAALAD2, LDHA, FASN, SLC29A1, PIANP, SORCS1, CYP4B1, TEAD3, ANGPT4, USP18, RFTN2, FMN1, RB1CC1, FBXO48, PNISR, EPB41L2, NOTCH1, GLI1, TMEM176A, S100A4, SLC35G2, NEK7, IFT81, ASAP3, EHF, SAA1, SPC24, ATN1, FBXO5, KIF20B, AXDND1, CYP39A1, TRIM59, CFAP46, GGT7, SELENOM, AHR, RRM2, CAV1, ZBTB7C, PCYT1B, ADD1, EFNB2, BNC2, SPACA6, GSTT1, SPATA24, GRPR, PRICKLE1, SKA2, MPP7, TMTC3, PJA2, SMC3, BGN, PLEKHA4, COL3A1, CFAP210, THOC2, LGALS2, HOXA3, VAMP5, GAS2, MAPK12, CPEB2, CENPT, SORBS3, ASAP2, DNM3, PPARGC1A, CCN1, F8, ARHGAP29, ANKRD55, CALU, RNF207, MRAS, VEPH1, LRRC55, S100A7A, MAML2, RPS6KA3, DLK2, GBGT1, PCDH18, CELF2, SLC2A10, LPCAT2, TACC3, SYNGAP1, SMARCA1, GAS7, CD2AP, ITGAE, PTTG1, PRC1, MIIP, SEMA6D, BUB1B, SELENOP, ESPNL, SLFN5, EBP, SMC6, SESN3, LPP, FERMT2, SGO1, CORO2B, RGMA, CCNB2, S1PR3, PCDHGA6, KIF24, DBT, ATP6V0A4, MYBL1, NEGR1, DCLK1, PNLDC1, PRKCA, TMEM175, LRR1, NCAPD2, SAMD9L, KAT2B, PLEKHA6, PRND, STC1, SNAI2, ABCA9, ESCO2, ACAT2, NEMP2, UBE2C, ANXA6, SV2A, NOX4, MAP2, PDK1, TSPAN2, MAN2A1, INPP1, UBA6, CYP11B1, ATRX, SH3RF2, TRIQK, CLDN9, COQ8A, NFATC2, PLEKHG2, IL18, YY2, FANCB, GAMT, PCDH19, SPATS1, MORN2, ACBD5, PHKA2, PXDN, COL5A1, TXNIP, CCAR1, GNB4, ZNF260, LRP1, TM6SF2, ADAMTS6, S100A13, LCA5L, NHSL1, VGLL4, SSC5D, NEK6, ACOT11, CD74, UGGT2, CD34, ADAMTS2, OGN, PARP14, SERTAD3, CLSPN, HAS2, LGALS4, PPM1K, COL6A2, ANLN, ANKRD26, TGFBI, KIF23, EGLN1, ISM1, CEP290, PLXNA3, RPGRIP1L, GPC4, SETBP1, SVIL, PHF20L1, SAMD12, GBP2, CETN2, PTPN13, STX2, H2AC6, PDE4B, DSTN, EPB41L4B, MXRA8, RGS5, CARD6, COL6A5, SACK1D, NRN1, FAM43A, CD82, GBP7, CENPK, LTBP4, P4HA2, DACT1, MTCP1, GPSM1, LUC7L2, EHD2, FAM171A2, FABP5, PGGHG, GJB5, TMSB10, LRRC32, NCKAP5, TUBB3, CDK1, HAS1, ADAMTS16, BICRA, MARK1, CDON, PCDHB10, TSPYL4, TRERF1, COL28A1, ATP1B2, ZC3H7A, TRAF3IP3, FAM135B, PIPOX, ATG16L2, ANK3, TNFRSF18, OAZ3, TPM4, CCN4, N4BP2, FNDC7, SPIB, FGF23, OXR1, TCEA3, THRA, KRT83, CDKL2, COL6A1, ADCY1, ACACA, YDJC, BMPR2, SNED1, RNASE4, DQX1, PLEC, ZBED6, TGFBR3L, PPP2R3A, CARNS1, ATP7B, PAX8, MRNIP, SPARC, ACADM, OLFML2B, SEMA4G, KLF3, RNASEL, CIT, DHRS9, PROSER3, DCST1, GEN1, IFI44, FER, CHD3, MXD4, CCND3, RNPC3, ZC2HC1A, IDI1, CCDC163, LRRC56, IZUMO4, PAPSS2, PIMREG, MELK, PALLD, BMF, SMC4, HIVEP3, SHROOM3, ZFP62, MAN1C1, NCAPG2, RORC, SYNGR4, NKTR, TMEM45A, MTSS2, AHDC1, HECTD2, TMEM218, ABLIM1, PRDM11, ATAD5, GABBR1, BICC1, PRR33, PLAC8, PID1, REV3L, HSP90B1, TUT4, SPTBN1, ACLY, GNG12, PLD1, EPHB3, ENAH, PCCB, PRELP, SVEP1, CD46, MYL6, CPED1, FAM107A, MINDY2, P4HA1, KRT13, PKP1, BOD1L1, MASTL, BAZ2B, PLP2, GLIS2, KIF2C, PDP1, MEIS1, SPON2, PHIP, PRUNE2, ECT2, KMT2E, CTBS, KIFC1, FMOD, PTX3, CEP41, PHEX, SERTAD4, A4GALT, ZMYM5, BASP1, PAK1, IFITM3, SLC7A7, LBH, H4C9, TPR, LDLR, MSMO1, PAK3, KMT2C, GRAMD2A, DDR2, LSS, LPAR4, SLC10A6, KAZALD1, COL5A3, RIGI, NEXN, CCN2, CBLN3, VCL, ADRA1D, PPFIBP2, H2BC9, FBLIM1, PABIR2, PSD3, RESF1, ARMC2, ARAP1, GAS6, CLEC2D, RRAS, LCORL, CLK1, CACNA1C, SP100, PAXX, SKA1, TENT5B, MTHFD2L, AKAP11, RPGR, ARHGEF39, GAB3, OGT, NFIX, MUSTN1, PRSS22, SLX4IP, CEP170, ADGRL1, EPHA4, SYN3, MFAP4, WFDC12, MYLIP, EIF2AK2, SOX9, TPPP3, CEP55, MND1, MAP9, CREB3L1, NCAM1, CENPX, SLC43A1, EMC2, SEMA3B, MEGF6, DCN, GPC6, SCARF2, ZMYND15, HES1, SCN10A, FDPS, HSPG2, ALDOC, EFNA5, LMNA, SMC2, PHYHD1, DHCR24, TST, RFX5, RBM20, RFX3, CASP12, RAB3D, JAG1, NPFF, UVSSA, ACKR3, LMO7, BRIP1, COPZ2, GREM1, DYNC2H1, GPRIN3, ZMAT1, PMVK, SEPTIN7, BMAL1, PCDHB16, PTK2B, SLC12A5, HMGCR, SEPTIN5, FOXO6, HGF, S100A11, E2F7, CXCL17, MCAM, ARRB1, IRF5, NYNRIN, CCDC8, LY6D, TNR, SECISBP2L, C1GALT1, CFAP100, AMOT, FAM221A, ID1, GLT8D2, RFX2, CDH11, PCDHB11, SPATA6, PPP1R1B, CRYL1, VGLL3, CFAP69, PCMTD1, CHMP4C, IGFBP7, TAFA5, MAGI3, KLHL28, DCHS2, GLIPR2, PI15, DLK1, FZD2, ZDHHC9, MEGF9, BRWD3, PCDHGA9, PLXNA4, MAD2L1, SLC18A2, RASSF2, ARID4A, E2F8, GPC3, CISH, TAS1R2, DOCK4, ASF1B, LIFR, RNF150, ZNF431, CDCA2, MVK, LAMB3, SAMD5, SEPTIN6, VAMP2, ADAM9, RRM2B, ZFTA, LIN28B, PCOLCE, GLI2, GNPTAB, USP11, TASOR, TCP11X2, MAPK11, MBNL1, STAG2, SSPN, RO60, PHACTR1, WNT4, PRRG1, H2AC11, TRABD2B, SMIM40, DLC1, THBS3, NPAS3, DDR1, PXMP4, CEP135, GPSM3, UPP2, PLCB1, FCHO2, TNRC18, RGL1, BRCA2, PLEKHF1, CHIC1, WDR44, ID3, TET2, ADGRE5, FCRLB, OMD, LCN2, CHD9, MMP9, GULP1, CP, GNAI2, GPR153, ARHGAP23, CNGA2, SCRN1, GPR39, GPR17, FN1, OPN1SW, POSTN, GLIPR1, HYCC2, OCRL, BNC1, HYKK, GDPD2, TOP2A, MNS1, MSRB2, USP2, GNAO1, TFPI, CD38, ECHS1, TLR3, HSD11B1, AQP5, RBM25, CENPM, HDX, ARHGAP11A, KNSTRN, IL1RN, THAP2, MAPT, CLIP4, CLVS1, EGFL8, C2CD5, PTPRF, CDO1, ADAMTS5, RBP1, MBLAC2, CCDC89, RTN4RL2, SYCP1, CEBPD, TAF1, PRR22, DUSP14, PTMS, SCN2A, CYB561, CENPL, ECM1, PKIA, ID4, S100A10, NOL4L, POLK, LENG8, NRM, NUF2, SULT1A1, ZBTB8A, OSMR, KLF2, VIM, ULBP1, PLAC1, NBEAL1, INCENP, TLR6, TANK, ROCK2, RGS4, RAB27A, ADGRL2, MICALL2, RAB30, SYNPO2, ZSCAN30, NPAS4, MGP, EFNB1, ARMCX4, SPRED3, LGALS9, TCF4, ITGA11, GPHA2, SAPCD1, CREB3L2, GABRE, ODAD1, TCF7L2, KNL1, CXXC4, RASSF4, COL8A1, KCTD7, CASP14, PDZK1IP1, SCN7A, DPY19L4, IFITM2, CCDC122, MOB3A, MT-ND5, CPLX2, DMPK, ZFP57, SAA2, VWA5A, SLC25A23, IGLON5, TLR2, EDN1, NAPRT, MXD3, HMGCS1, GSE1, ARHGEF15, PCLAF, FAM20A, KCNK3, JAM2, SNCG, WNT5A, MYO7A, VEGFD, ADD2, NCAPH, ADAMTS12, GLS, ARHGAP20, COL27A1, KLF6, ZAN, ABHD14B, BBS1, PLAU, FADS1, PRICKLE2, AP3B2, SH3PXD2B, CAPN5, PRCD, UBD, CKAP2, CENPC, EML1, ZFP90, VCAM1, UTRN, DISP2, PROS1, EPOR, SFRP2, ID2, SORBS2, ZBTB16, CLMP, SULT6B1, KIRREL3, TFPI2, CTNNAL1, NXF3, CCDC74A, JADE2, CPAP, IGIP, CKAP2L, WNT2B, TDRKH, MYLK, PKMYT1, PAPOLB, SGCD, SH3PXD2A, SFMBT2, CACNA2D1, WNT10B, FLT1, DDO, TECR, ZCCHC7, SYNPO, LIMS2, ARID4B, TMEM14A, TNMD, PCDHB12, ADAMTS15, FIGNL2, RADIL, ZKSCAN8, RABGAP1L, PRSS27, PROKR1, TBX15, H4C4, CHM, RAB3IL1, LRCH2, PBX1, SELENOW, PLTP, CX3CL1, ARHGEF40, ABRACL, PFKFB1, COMP, NSDHL, SLC12A2, CENPE, SIK1, CEP72, TLR1, RTL1, NRGN, PMP22, NMNAT3, PI16, ADHFE1, HOXD3, ARHGEF19, SERPINE2, HSD17B7, EGR1, PCDHGA10, MGST3, RACGAP1, SH2D3C, WNK4, FANCA, SPIDR, FILIP1L, DEPDC1, OIP5, OLFML3, CEP89, SLC7A3, SYNM, TMEM184A, ONECUT2, FKBP1B, CERS4, ACVRL1, CDKN2C, ANXA1, TSPAN32, FSCN1, FAM114A1, NPR1, PRRX2, LNPEP, ARHGAP19, NDRG1, MID1, AGER, ZBP1, KLF12, ITGB4, BNIP3, SLF1, SUSD2, GRK5, CEP350, MUC2, KIF21B, SOX5, FANCD2, ANXA8, UPF2, CRISPLD2, CDC20, RASA1, SC5D, ALOX5AP, ALDH6A1, OSBPL8, KIF4A, TOP2B, NRP2, NHS, CFAP119, NAB2, MT-ATP8, GRIA1, AURKB, POLQ, IKBIP, PTN, LRP2BP, SLC9A9, EGR2, SAPCD2, HEG1, ZFPM2, STARD13, CCDC82, SMARCAD1, IRF9, LSP1, HTRA4, LIMA1, SEC16B, ACTG2, ERCC6L2, IGSF9, KNTC1, FAM169A, KATNAL2, SENP7, TUBA1A, GNG2, MECOM, FZD4, BCL9L, FLT3LG, TICRR, C4B, H2BC4, CXXC5, CAVIN1, TRMU, CREB5, POLR3GL, CHN2, MTURN, ADAM22, SESN1, NFATC4, CCNA2, SOCS3, CASP8AP2, CENPN, TNS1, DLX1, TUBA1B, PDGFRB, HTRA3, NECAB3, MYO1A, RBMX, ENPP3, TIAM1, ATP6V1G2, ADAM10, CASK, LMO4, LRRC75A, ABI3BP, KIF22, EFEMP2, CRIP1, LFNG, ATAD2, HCFC1R1, PGK1, SPC25, PROB1, CHPT1, WT1, PLA2G4C, PTGER1, ZPBP, ROR1, AJM1, CCDC148, TAF9B, PRR11, EDNRA, KIZ, PLSCR2, PPP1R3C, AGT, PEG3, RAB11FIP2, GGT6, COMMD10, PLEKHA2, FAT1, ALPK1, PCDHGA3, SCLT1, DUSP23, GREM2, KIF5A, FAR1, CDA, FSTL1, TMEM63A, GPR85, AKAP12, ABCD1, ESR2, EFCAB3, DPEP2, ABCG2, ASPN, COL16A1, MAGT1, CENPI, PCDHB15, MAGED1, HYLS1, PSIP1, CNTRL, GSTM2, TSGA10, RBM41, COXFA4L2, DHCR7, UHRF1, IQGAP3, IFT80, VCAN, PCDHGC5, KCND1, FBLN1, DACH2, BCL11B, MSI2, ECSCR, PCDHGA12, TBC1D8B, RBMS3, LAMB2, SYTL2, KIF18B, ISLR, LLGL2, PCDHGA8, CCL17, CDC42EP1, RERG, TRIL, GDA, APLN, ZMIZ1, KIF11, SSBP3, ITGA1, TIMP2, ME3, STARD4, CACNA1G, HSF2BP, COL4A5, COL1A1, PDE8B, PCDHGB6, HMMR, TCF7L1, HID1, LOXL2, GPR75, CDCA3, KPNA2, NUP210L, EPAS1, ARHGEF10, NEK8, TRIB2, POLA1, KDM7A, CHST12, WDR72, HOOK3, SPAG5, SHANK2, PCDHGB2, MYL9, PDCD4, ANXA2, TM6SF1, SLC39A13, PCDHGC4, FNDC1, REXO2, MASP1, PRRX1, DOK2, RP2, PLCB4, CCDC18, STEAP2, MPEG1, PLK1, CENPA, SQLE, ORM2, DNM1, CHST3, AURKA, ADAM23, PKD2, PAPPA2, GUF1, FARP1, ANG, PSRC1, CDC42EP3, FAM161A, BUB1, CEP295, CTSH, MID2, ESYT2, RAC3, OAS2, AFF3, SH3RF3, VILL, XAF1, DEK, PIK3C2A, KCNN3, NR2F6, CLDN19, PLCD1, SH3BP5, STMN1, MT-ND2, ADAM33, KIF18A, ENOX1, SCAPER, SNAI1, ANGPT1, FBLN5, IDS, MICAL1, S100G, CCDC152, CLU, CTSO, PDE3B, SLC16A3, MARCKS, AP1S2, TLE2, RIF1, GFRA2, FLRT2, STAG1, BST1, KRT7, ESPL1, ZBTB20, SCD5, ZBTB42, NIPBL, ARHGAP31, TNFAIP6, PWWP3B, KLK14, APOL6, TFAP2A, CPEB3, SUSD1, H1-2, FADS3, SOX11, ACSL3, NR1D1, ADGRG6, SMOC2, FAM156A, MAP7D1, ODF2L, SEMA3C, POLE, ZHX1, TM7SF2, TUBB, SEPTIN11, MAMDC4, B3GLCT, SH3TC2, CX3CR1, DGKA, TRPV2, COL1A2, TLCD3B, THPO, NIBAN1, APBA1, ABCB11, ADGRA2, BRAF, TNFRSF25, MTSS1, ZGRF1, CUBN, CTXN1, COL6A3, CRIM1, IFITM1, GXYLT2, MAGED2, HP, WNT6, MUC1, ANKRD44, TNFAIP3, ADAMTS9, TGFB3, VDR, BLM, SH3BGRL, SLC2A6, MAP3K14, ETNK1, AGFG2, STIL, TTC14, PDE1A, ST3GAL6, COL24A1, PLK4, DRP2, NFIB, BRCC3, SCARA3, CYP2S1, PDE5A, TTLL5, RIPPLY1, LASP1, PALM3, CNIH2, SGCE, LYSMD3, IRF7, EBF3, FAM13C, GPR88, XIAP, NLRP2, CELF5, KLHDC8B, AOC1, GPX1, LBP, TMPRSS6, FKBP14, KMT5C, RECK, F5, NEIL3, SKA3, FHIP1A, MEIS2, SSBP4, ADAMTS4, IL1R1, CCSAP, AOC3, PANK1

Column: PTR-40-6154-s001.xlsx-Sheet1-Unnamed_183
Genes (541): NDC80, ASPM, TM7SF2, FNDC1, MCM5, CDCA8, CDCA5, ESCO2, SYCP1, L1CAM, SLC9A5, TLCD3B, GDA, TNFRSF12A, CHST2, EGR1, GEN1, SMC6, GATA3, CHEK1, CDC25C, GDAP1L1, MVD, TICRR, PGK1, MXD3, PASK, NEIL3, RNF223, KIF18B, PLEKHA4, FDPS, IGSF9, SPC25, TUBA1B, LRRC32, CEP290, FANCB, PIMREG, RRM2, MTHFD1L, NRM, ATRX, BNIP3, PGAM1, PCOLCE2, ZWILCH, NME1, PMF1, CIP2A, SPRY4, ERO1A, POLA1, HAUS3, DPF1, STARD4, H2AC11, DNMT1, KIF11, PARM1, BLM, GJB5, MPHOSPH8, LRRC17, BRIP1, PDE8A, MIF, HAS2, ASNS, PWWP3B, RNFT2, S100B, GREM2, DCHS2, CBLN3, ERCC6L, EIF5A, PSPH, ARHGAP5, EGLN3, IQGAP3, DQX1, DHRS9, PRR22, FXYD3, SKA3, DZIP3, PNN, RSAD2, GBP4, NOSTRIN, STC1, BOD1L1, ELOVL6, CNIH2, NPY4R, CENPK, FGF18, FGFR4, PRSS22, CDCA3, MKI67, DUSP8, BRCC3, SLC18A2, INCENP, MCM10, H2BC9, KRT13, TRIB3, DUT, GLI1, HSD17B7, MELK, RTN4RL2, P4HA2, CHTF18, BRCA2, ID3, CCNA2, SLC7A1, RBPJL, POLE, UHRF1, ROCK2, PCYT2, ECT2, RBL1, SELENOW, CENPE, SLC1A3, LIPG, GCC2, GGT7, NSL1, CENPH, SPP1, CREB5, TPX2, COL28A1, LCORL, DHFR, G2E3, WFDC12, STIL, SMC2, HROB, ARHGEF39, PLK4, AACS, ETV1, CNTLN, FOSL1, MIS18A, PGBD1, TMED5, HTRA4, ANKLE1, PCM1, TIMELESS, PLEKHG4, FASN, CDK1, ID2, RACGAP1, CENPW, FBXO48, GPER1, PLA2G4C, BCAT1, TUBB6, CCDC34, ADRA1D, ARHGAP11A, ARHGAP33, RAD54L, PDE1C, CXCL10, PBK, PCDH18, STMN1, DCK, LRP2BP, PRR11, KIF15, CASP8AP2, GRPR, MAD2L1, TMEM86B, TEK, LXN, NPR3, KIF23, FABP5, ACSL3, SC5D, WDHD1, PDK1, NAALADL1, NECAB3, ESPL1, CCN1, CYP11B1, LGALS2, PSIP1, TNFAIP6, GBP7, TTK, SLC5A9, RBM25, ARHGAP20, ERG28, ESF1, MARK1, MMS22L, TOP2A, SASS6, SH3RF2, HMGN5, CCND1, SMC4, AHR, CENPF, CDKN3, FCRLB, CDCA2, TRPV2, TYMS, SLC1A5, WNK3, H2AX, COX6A2, DENND2D, GAPDH, PCDHGC4, ITIH2, CKAP2L, PRG2, ANKRD12, HMMR, HIRIP3, RAD54B, PARPBP, BIRC5, SKA1, ADGRE5, CTH, TMEM45A, BCL2L15, LCTL, SPARCL1, SH3TC2, UTP14C, WT1, EPHA2, ARRDC4, NEXN, PFKL, UBE2C, AKAP9, NES, SORCS1, TPI1, CCNF, TAS1R2, FIGNL1, TUBB4B, LSS, PDSS1, TRIP13, CYP4B1, LAMB3, SAMD5, TAGLN2, LFNG, KNL1, EEA1, SUV39H2, CDHR1, RASL11A, HOXA4, CCNB2, TK1, GINS1, TMEM97, INHBA, MYBL2, PDE2A, RECQL4, MIS18BP1, SELENOH, TEDC1, ATAD2, SHMT2, TUBB3, RAD51, TBC1D31, MTFR2, ADAMTS5, S100A3, GJB4, LRP8, CENPU, ROCK1, CYP51A1, TAGLN, XKR5, SOD3, SPDL1, CENPQ, PRC1, LRR1, SOX9, NR2F2, TLR1, KRT19, ETV4, TRAF3IP3, KIF14, SMC3, DTL, CDSN, PSD4, GOT1, GARIN1B, KIF4A, MTHFD2, FBXO5, CENPN, KIF20B, BUB1, SLC16A3, DUSP5, NCALD, PMVK, DHCR24, HMGB2, NSDHL, NUSAP1, RIN1, ID1, RESF1, DSCC1, REXO2, FXYD5, PPIG, CDC6, GALE, CHAC1, EFCAB11, PLK1, OSTN, E2F2, TPR, SOAT2, TUBA1A, FANCD2, CENPS, CDC25B, PIF1, ARHGAP19, TCF15, ATAD5, CENPA, FOXM1, CCNE2, TIMP3, CDC45, SHISA4, FHL1, ECM1, MASTL, CCNE1, MAP2K6, DEK, NTRK3, FDFT1, TSPAN2, ATF4, RMI2, CEP55, EGR3, GMNN, RAD51AP1, POLE2, LRRCC1, AURKA, PKNOX2, P2RX3, MCM4, ANLN, CX3CR1, CD46, SFRP2, PYCR1, BCL11B, PKMYT1, TACC3, KNTC1, GRIA1, AQP5, LDHA, MCUB, RB1CC1, AURKB, HOXC13, ACSS2, CENPI, APLN, CHN2, RCCD1, ATP2A3, PSAT1, DEPDC1B, MVK, NCAPG, KIRREL3, SNAI2, HIGD1A, LMNB1, SLCO2A1, NIBAN1, KIF18A, IL1RN, FANCA, HMGCS1, FST, ANGPTL6, HELLS, SERPINE2, SAMD9L, CEBPD, SACK1D, PRKG2, TAFA5, FZD4, EIF5B, S100A11, EXO1, BRCA1, PCNA, RGS11, RAB3B, ETV5, DACH2, CIT, FAR1, ARK2C, MRNIP, KPNA2, CD53, LMNB2, PGGT1B, KIF2C, EME1, CCDC88A, SV2A, GPR39, SPAG5, OIP5, SPC24, KIF22, H1-4, TUBA1C, TOPBP1, NAV2, MUCL3, CCDC18, DNAAF3, NCAPH, DIAPH3, AUNIP, CCNB1, SYNGR4, CENPM, DEPDC1, DUSP6, PRELID2, MSMO1, EGR2, SHCBP1, MYBL1, CHAF1A, E2F8, AQP1, NOP56, NCAPG2, BARD1, PAPPA2, STC2, ANKRD1, IDI1, H3C14, RANBP1, RAB39B, MCM3, ACLY, PHGDH, FILIP1L, CLSPN, ALDH1L2, RIF1, E2F7, KIF24, AP1S3, NLRP2, SPON2, FAM124A, ZNF292, ASF1B, HASPIN, FAM162A, STBD1, BAIAP2L1, TCF19, CIART, TRABD2B, TROAP, PCLAF, ACAT2, SLC7A5, TSLP, NIPBL, DLGAP5, KLK10, POLQ, APOL6, SLC1A7, SGO1, ADAMTSL4, H3C10, LIG1, DHCR7, THOC2, NUF2, ANKRD37, LTO1, CYB5R1, H2BC12, IRF5, ADAMTS1
